Paper: PMC12325385
Source: Rummagene, which extracts columns of genes from supplementary tables. Genes are given as human symbols even where the study used another organism, and not in the table's order.

Column: Table3.xlsx-B_cell-Unnamed_1
Genes (21): AFF3, ARL4C, CCR7, CD69, CD72, CD83, CLEC2D, CXCR4, FCER2, FOXP1, GPR183, LY9, NFKBID, NR4A2, PHACTR1, PMP2, RIPOR2, SELL, SLC2A3, YBX3, ZEB2

Column: Table3.xlsx-B_cell-Unnamed_2
Genes (35): ANKRD28, CADM1, CCND2, CIBAR2, DERL3, ERLEC1, FKBP11, GADD45A, GAS6, H1-10, HSP90B1, HSPA5, IFI6, IGF1, IGLL5, ITM2C, JCHAIN, JSRP1, MANF, MYDGF, MZB1, NUCB2, PPIB, PRDM1, PRDX4, PTP4A3, RRBP1, SDF2L1, SEC11C, SLAMF7, SLC2A5, SSR4, TIMP1, TNFRSF17, XBP1

Column: Table3.xlsx-B_cell-Unnamed_3
Genes (48): ACTB, ACTG1, BANK1, BCAS4, BCL2A1, BIRC3, CCR7, CD22, CD37, CD52, CD69, CD72, CD82, CD83, CHI3L2, CLEC2D, CORO1A, COTL1, CXCR4, FCER2, FOXP1, GBP4, HLA-DMB, HLA-DPA1, HLA-DPB1, HLA-DQA1, HLA-DQB1, HLA-DRA, HLA-DRB1, HOPX, ID3, IRF8, LAPTM5, LCP1, LMO2, LTB, MS4A1, NCOR2, PHACTR1, PLAC8, RIPOR2, RUNX3, SELL, SLC2A3, SMIM14, STAG3, VPREB3, ZFP36L1

Column: Table3.xlsx-B_cell-Unnamed_4
Genes (47): AHNAK, AREG, ATF3, BTG2, CD69, CD83, DDIT3, DDX3X, DNAJB1, DNAJB4, DUSP1, DUSP2, EGR1, FOS, FOSB, GADD45B, H3-3B, HSP90AA1, HSPA1A, HSPA1B, HSPB1, HSPH1, IER2, IER3, IER5, INTS6, JUN, JUNB, KLF2, KLF6, MYADM, NFKBIA, NFKBID, NR4A1, NR4A2, PMAIP1, PPP1R15A, RGS2, RHOB, SLC2A3, SOCS3, TSC22D3, TUBB4B, UBC, ZFP36, ZFP36L2, ZNF331

Column: Table3.xlsx-B_cell-Unnamed_5
Genes (24): ACTB, ACTG1, ARPC1B, BCAS4, CENPM, DAAM1, FABP5, GAPDH, HMCES, HMGN2, HOPX, IRAG2, IRF8, LCK, LCP1, LMO2, LPP, MARCKSL1, NEIL1, PFN1, PTTG1, RFTN1, RGS10, STMN1

Column: Table3.xlsx-B_cell-Unnamed_6
Genes (35): ATF3, BTG2, CCR10, CDKN1A, CITED2, DDIT4, DNAJB1, DNAJB4, DUSP1, DUSP2, DUSP5, EGR1, FOS, FOSB, H2AC6, H2BC15, H2BC21, HSP90AA1, HSPA1A, HSPA1B, HSPB1, IER2, IER3, IGLL5, JCHAIN, JUN, LOC102723407, NFKBIA, NR4A1, PPP1R15A, RGS1, RHOB, TNFRSF17, TNFRSF18, ZFP36

Column: Table3.xlsx-B_cell-Unnamed_7
Genes (31): CALR, CCR10, DERL3, FKBP11, FKBP2, H2BC11, HM13, HSP90B1, HSPA5, ITM2C, JCHAIN, LMAN1, LOC102723407, MANF, MYDGF, NT5DC2, NUCB2, P4HB, PDIA4, PHGDH, PPIB, PRDM1, PSAT1, SDF2L1, SEC11C, SEC61G, SRM, SSR4, TNFRSF17, TRIB1, TXNDC11

Column: Table3.xlsx-Endothelial-Table_S3_Meta-programs_of_endothelial_cells
Genes (22): ADAMTS18, ADGRG6, ADIRF, CCL23, CLU, CPE, CSF2RB, CYP1B1, EFEMP1, HLA-DQA1, HLA-DRA, IL1R1, LIFR, MMRN1, NCOA7, NR2F2, PLA1A, POSTN, PTGDS, SELP, VCAM1, VCAN

Column: Table3.xlsx-Endothelial-Unnamed_1
Genes (26): ADM, ANGPTL2, APLN, ARHGAP18, CA2, CHST1, CHST15, COL12A1, COL4A1, CXCR4, CYTL1, GNG2, KCNJ2, LBH, LOX, NID2, ODC1, PDGFA, PGF, PLAU, PMP2, PXDN, SERPINE1, THY1, TNFRSF4, TP53I11

Column: Table3.xlsx-Endothelial-Unnamed_2
Genes (44): ACE, ADAMTS6, AIF1L, ALPL, ANXA3, ARL15, ATP13A3, ATP2A3, COBLL1, CXCL12, EFNB2, ELN, FBLN5, FILIP1L, FN1, GJA4, GJA5, GLIPR2, HES4, HEY1, IGFBP3, JAG1, JAG2, KCTD12, LTBP4, MMP2, NHERF2, NUDT4, PALLD, PCSK5, PLLP, PLPP1, PPP1R14A, SAT1, SEMA3G, SERPINE2, SLC14A1, SLC45A4, SOX17, SRP14, STMN1, SULF1, TSPAN2, VEGFC

Column: Table3.xlsx-Endothelial-Unnamed_3
Genes (39): ATF3, BTG2, C11orf96, C2CD4B, CCL2, CDKN1A, CXCL2, DNAJB1, DUSP1, EGR1, FOS, FOSB, GADD45B, HES1, HSP90AA1, HSPA1A, HSPA1B, ICAM4, IER2, IER3, IRF1, JUN, JUNB, KLF4, MAFB, MT1X, NFKBIA, NFKBIZ, NR4A1, NR4A2, PMAIP1, PPP1R15A, RGS16, RGS2, RND1, SLC2A3, SOCS1, SOCS3, ZFP36

Column: Table3.xlsx-Endothelial-Unnamed_4
Genes (23): ADAMTSL2, ALPL, CA2, COL13A1, COL15A1, COL4A1, COL4A2, FCN3, FJX1, GNG2, HECW2, ITIH5, KDR, MYO1B, NID2, PDGFB, PLAU, PLVAP, RGCC, SLC6A6, SPARC, SPP1, TP53I11

Column: Table3.xlsx-Endothelial-Unnamed_5
Genes (7): ADAMTS1, CH25H, GBP1, IFIT3, IGFBP5, ISG15, RSAD2

Column: Table3.xlsx-Endothelial-Unnamed_6
Genes (50): ACE, ADAMTS5, ADAMTS6, ADGRF5, ALPL, ANXA3, ARL15, ATP13A3, CD9, CITED4, COL12A1, CRIP1, CXCL12, CXCR4, DLL4, EFNB2, FABP4, FBLN5, FCN3, GJA4, GJA5, HES4, HEY1, IFIT1, IGFBP3, IL32, JAG1, KCNJ2, LTBP4, NES, NHERF2, NID2, PLPP1, PODXL, PPP1R14A, PTP4A3, RBP7, RGS3, S100A4, SAT1, SEMA3G, SLC14A1, SLC6A6, STC1, STMN1, SULF1, TIMP3, TNFRSF4, TSPAN2, UNC5B

Column: Table3.xlsx-Endothelial-Unnamed_7
Genes (27): CCDC80, CD44, COL5A2, COL6A2, COTL1, CSRP2, CTHRC1, CTSH, IGFBP5, LAMP3, LITAF, OLFM1, P2RY6, PMP22, PRCP, PTAFR, RBP5, RCAN1, ROBO1, S100A3, SELE, SERPINE1, SEZ6L2, SFRP1, SPP1, THBS1, THY1

Column: Table3.xlsx-Endothelial-Unnamed_8
Genes (46): ADIRF, ADM, AKAP12, ALDH1A1, APOD, ATF3, BMP2, C2CD4B, CAVIN2, CCDC80, CCL2, CEBPD, CH25H, COL5A2, CXCL2, CYTL1, EFEMP1, ELN, F2RL3, FABP4, FABP5, FLRT2, GLIPR2, GPRIN3, GYPC, KRT18, LAPTM5, LGALS1, LOX, LTBP4, LYVE1, MAFB, MMRN1, N4BP3, NR2F2, PCBD1, PERP, PHLDA1, PLSCR4, RGS16, SLC38A1, SPHK1, STMN1, TFF3, TFPI, TP53I11

Column: Table3.xlsx-Epithelial-Table_S3_Meta-programs_of_epithelial_cells
Genes (26): ATF3, BTG2, DNAJB1, DUSP1, EGR1, FOS, FOSB, GADD45B, GDF15, HES1, HSPA1A, HSPA1B, IER2, IER3, JUN, JUNB, KLF2, NFKBIA, NR4A1, NR4A2, PMAIP1, PPP1R15A, RASD1, RHOB, TNFAIP3, ZFP36

Column: Table3.xlsx-Epithelial-Unnamed_1
Genes (9): ATAD2, BRCA1, CENPE, DHFR, GINS2, HELLS, MCM3, PCNA, PMP2

Column: Table3.xlsx-Epithelial-Unnamed_2
Genes (50): ASPM, ATAD2, AURKA, AURKB, BIRC5, CCNA2, CCNB1, CCNB2, CDC20, CDCA3, CDK1, CDKN3, CENPA, CENPF, CENPW, CEP55, CKS2, CLSPN, DHFR, DLGAP5, DTYMK, GTSE1, HELLS, HMGB2, HMMR, KIF20B, KIF23, KPNA2, MAD2L1, MKI67, NCAPG, NEK2, NUF2, NUSAP1, PBK, PLK1, PTTG1, RRM2, SPC25, STMN1, TACC3, TK1, TOP2A, TPX2, TUBA1B, TYMS, UBE2C, UBE2S, UBE2T, ZWINT

Column: Table3.xlsx-Epithelial-Unnamed_3
Genes (23): ANGPTL4, BMP2, CDA, COL17A1, DUSP5, EGLN3, ERO1A, F3, FSTL3, HILPDA, IGFBP3, ITGA2, LAMA3, LAMB3, LAMC2, MMP7, PHLDA1, PLAU, PMEPA1, SERPINE2, SLC2A1, TGM2, TNFRSF12A

Column: Table3.xlsx-Epithelial-Unnamed_4
Genes (50): ANLN, ASPM, ATAD2, AURKA, AURKB, BIRC5, CCNA2, CCNB1, CCNB2, CDC20, CDCA3, CDK1, CDKN3, CENPA, CENPE, CENPF, CENPW, CEP55, CKS2, DHFR, DLGAP5, GTSE1, HELLS, HMGB2, HMMR, KIF20B, KIF23, KPNA2, MAD2L1, MKI67, NEK2, NUF2, NUSAP1, PBK, PCNA, PLK1, PTTG1, RRM2, SMC4, STMN1, TACC3, TOP2A, TPX2, TUBA1B, TUBB, TYMS, UBE2C, UBE2S, UBE2T, ZWINT

Column: Table3.xlsx-Epithelial-Unnamed_5
Genes (48): ADIRF, ADM, ANXA1, CD55, CDA, CEACAM1, CEACAM5, CEACAM6, CLIC3, COL17A1, DUSP5, ECM1, EMP1, ERO1A, F3, FCGBP, GPRC5A, HMOX1, HPGD, IL1RN, IL32, ISG15, ISG20, KLF2, LAMA3, LAMC2, LMO7, MALL, MXD1, OAS1, OASL, PDZK1IP1, PLAC8, PLAUR, PRDM1, PRSS22, S100P, SAMD9, SDCBP2, SERPINE2, SLC2A1, SLPI, TGM2, TIMP2, TM4SF1, TRIM31, TSPAN1, UPP1

Column: Table3.xlsx-Epithelial-Unnamed_6
Genes (20): CD74, CFB, CLU, GLRX, HLA-DPA1, HLA-DPB1, HLA-DRA, HLA-DRB1, IFITM2, LYZ, MMP7, MUC1, PLAAT4, PTPRC, RARRES1, RNASE1, S100A4, SRGN, WFDC2, ZG16B

Column: Table3.xlsx-Epithelial-Unnamed_7
Genes (25): ADM, ANGPTL4, ANKRD37, BNIP3, CA2, DDIT4, EGLN3, ENO2, GJB2, HILPDA, HK2, LDHA, MKNK2, MT1X, MXI1, NDRG1, P4HA1, PAG1, PDK1, PFKFB3, PLOD2, SLC2A1, SLC6A8, TRIB3, VEGFA

Column: Table3.xlsx-Fibroblast-Table_S3_Meta-programs_of_fibroblast_cells
Genes (10): ABCA8, ABI3BP, APOD, C3, CFD, CXCL14, EFEMP1, IGF1, PTGDS, PTGIS

Column: Table3.xlsx-Fibroblast-Unnamed_1
Genes (51): ACAN, ACTA2, ACTG2, ADAMTS1, ADAMTS9, ADIRF, ANGPT2, APOLD1, ARHGDIB, CCDC102B, CCDC3, CCL8, CNN1, COL4A1, COL4A2, COX4I2, COXFA4L2, CRIP1, DES, EGFL6, FMO3, FOXS1, FRZB, GJA4, HIGD1B, ID4, IGFBP2, JAG1, KRT18, MAP3K7CL, MCAM, MYH11, MYL9, PDGFA, PGF, PHLDA2, PI15, PLN, PMP2, PPP1R14A, PTP4A3, RGS5, SERPINI1, SNCG, SPARCL1, STEAP4, TAGLN, TINAGL1, TPPP3, UACA, WFDC1

Column: Table3.xlsx-Fibroblast-Unnamed_2
Genes (17): COL11A1, COL12A1, COL1A1, COL5A1, COL6A3, COL7A1, COL8A1, CTHRC1, GJB2, HAS2, HTRA3, LOX, MMP11, POSTN, SPARC, THBS2, WNT5A

Column: Table3.xlsx-Fibroblast-Unnamed_3
Genes (35): ATF3, BTG2, C11orf96, CDKN1A, CXCL2, DNAJB1, DUSP1, EGR1, EGR3, FOS, FOSB, GADD45B, GDF15, GEM, GPRC5A, HES1, HSPA1A, HSPA1B, ID2, IER2, IER3, IRF1, JUN, JUNB, KLF2, KLF4, NFKBIA, NFKBIZ, NR4A1, NR4A2, PTGS2, RASD1, RRAD, SOCS3, ZFP36

Column: Table3.xlsx-Fibroblast-Unnamed_4
Genes (36): ADM, CA12, CCL5, CHI3L1, COL7A1, CXCL1, CXCL10, CXCL2, CXCL3, CXCL8, DPP4, G0S2, GK, HSD11B1, ICAM1, IER3, IL6, IL7R, MME, MMP1, MT1E, MT1X, MT2A, PDPN, PLAU, PTGDS, PTGES, PTGS2, S100A4, SAT1, SOD2, STEAP1, TMEM158, TNFAIP6, TNFRSF11B, WNT5A

Column: Table3.xlsx-Fibroblast-Unnamed_5
Genes (46): ABCC9, ADAMTS4, ADGRF5, ANGPT2, APOLD1, ARHGDIB, CCDC102B, COL4A1, COL4A2, COL5A3, COX4I2, COXFA4L2, EGFL6, EGFLAM, ENPEP, FAM162B, FJX1, FOXS1, FRZB, G0S2, GJA4, GJC1, GPM6B, GUCY1A2, HIGD1B, HOPX, ITGA1, KCNJ8, KRT18, MARCKSL1, MEF2C, MEST, OLFML2B, PDGFA, PRSS23, RGS5, SERPINI1, SSTR2, STEAP4, TDO2, TESC, THY1, TIMP1, TPPP3, TSPAN15, UACA

Column: Table3.xlsx-Fibroblast-Unnamed_6
Genes (43): ABCA8, APOD, C3, CCDC80, CFD, CH25H, COL11A1, COL1A1, COL8A1, CRABP2, CTHRC1, CTSK, CXCL1, CXCL12, CXCL14, DCN, DIO2, DPP4, EFEMP1, ELN, FBLN1, GAS1, GREM1, HTRA3, IGF1, IGFBP3, ISLR, LUM, LXN, MFAP4, MMP11, MMP2, MMP23B, PDGFRA, PDPN, POSTN, PTGDS, PTGIS, RARRES1, RARRES2, SFRP4, STEAP1, TMEM176B

Column: Table3.xlsx-Fibroblast-Unnamed_7
Genes (29): ABCA8, BIRC3, CCL5, CD74, CFB, CLU, CRYAB, CTSS, CXCL10, CXCL9, GBP1, GBP2, GBP4, GPM6B, GPX3, HLA-DPB1, HLA-DRA, HLA-DRB1, IFI44L, IFI6, IFIT1, IFIT3, MX1, OAS1, RSAD2, S100A16, SEMA3C, TNFSF10, TNFSF13B

Column: Table3.xlsx-Fibroblast-Unnamed_8
Genes (48): ACAN, ACTA2, ACTG2, ADIRF, AOC3, BCAM, CCDC3, CNN1, CRIP1, CRYAB, CSPG4, CSRP1, CSRP2, DES, FMO3, FOXS1, HOPX, HRH2, ID4, INPP4B, KCNMB1, LBH, MAP3K7CL, MCAM, MYH11, MYL9, MYLK, NET1, NTN4, NTRK2, OR51E1, PHLDA2, PLN, PPP1R12B, PPP1R14A, RAMP1, S100A4, SERPINI1, SLIT3, SNCG, SORBS2, SPARCL1, SYNPO2, TAGLN, TINAGL1, TPM1, TPM2, WFDC1

Column: Table3.xlsx-Mast_cell-Unnamed_1
Genes (5): CXCR4, MAFF, OSM, PMP2, RGS16

Column: Table3.xlsx-Mast_cell-Unnamed_2
Genes (30): APOC2, CASP1, CD74, EIF2AK2, EPSTI1, HLA-DPB1, IFI16, IFI27, IFI44L, IFI6, IFIT2, IFIT3, IFITM1, IFITM3, IRF7, ISG15, KLHDC7B, LAP3, MT2A, MX1, PARP9, PSMB9, PSME2, RSAD2, STAT1, TAP1, TNFSF10, TYMP, VAMP5, XAF1

Column: Table3.xlsx-Mast_cell-Unnamed_3
Genes (49): APOC2, BCL2A1, BIRC3, CD83, CDKN1A, CREM, CSF1, CYB5D1, DDIT4, DNAJB4, DUSP2, DUSP4, DUSP6, EGR3, HES4, ICAM1, ID2, JMJD6, JUNB, KDM6B, LDLRAD4, LIF, LMNA, MAP3K8, MYC, NFATC1, NFKBIA, NFKBID, NR4A3, PHLDA1, PMEPA1, PRMT9, PTGS2, RBBP8, RGS16, RRAD, RUNX3, SAV1, SGK1, SOCS1, TGIF1, THAP2, TIPARP, TNFAIP3, TNFRSF9, TRAF1, VEGFA, ZFP36, ZNF331

Column: Table3.xlsx-Mast_cell-Unnamed_4
Genes (31): AQP3, ATF3, CITED2, DNAJA1, DNAJB1, DUSP1, EGR1, FOS, GADD45B, HSPA1A, HSPA1B, HSPH1, IER2, IFIT2, JUN, JUNB, KLF2, KLF4, NEU1, PPP1R15A, RGS1, RHOB, SAT1, SEMA4A, TOB1, TSC22D2, TSC22D3, TUBA1A, TUBB4B, UBC, ZFP36L2

Column: Table3.xlsx-Mast_cell-Unnamed_5
Genes (11): ADRB2, HSPB1, IER2, INTS6, KLF4, NEU1, PHLDA2, SH3KBP1, SLC38A2, SYAP1, TSC22D3

Column: Table3.xlsx-Mast_cell-Unnamed_6
Genes (31): AMD1, APOC1, ARL4A, ATF3, ATP1B1, CD55, CKS2, DNAJB4, ERO1A, FAM53C, FUS, HEG1, IER5, INTS6, KLF10, KLF4, MACF1, MIDN, NEU1, NFE2L3, PGRMC1, PRKD3, RHOB, SEC24D, SEMA7A, SERTAD1, SLC26A2, TNFRSF12A, TOB1, TSC22D2, UBE2S

Column: Table3.xlsx-Mast_cell-Unnamed_7
Genes (49): APOC1, APOC2, APOE, CEBPB, CKS2, CLNK, CREM, DHRS4, DNAJB1, DUSP10, EXD3, GLS, HCST, HES1, HSP90AA1, HSPA1A, HSPA1B, HSPA8, HSPB1, HSPD1, HSPE1, HSPH1, ICAM3, IER5, IFIT2, ITK, KCNK6, KLF4, MYC, NFATC1, NSG1, PHLDA1, PHLDA2, PIM3, PKM, PMAIP1, RGS2, SEC24D, SLC5A3, SOCS3, STAB1, STX11, TAF7, TNFRSF12A, TNFRSF9, TRAF1, TSPYL2, UBC, VEGFA

Column: Table3.xlsx-Mast_cell-Unnamed_8
Genes (50): ACOT7, AMD1, AP2S1, APOL6, BBX, CD74, DCXR, DHX36, EIF2AK1, EPSTI1, FLNA, GADD45A, GLS, GPAA1, HEXIM1, HLA-DMA, HLA-DPB1, HLA-DRA, HMGA1, HMGN2, IFI16, IFIT3, IFITM1, ITGAE, ITM2C, JAKMIP2, KLHDC7B, LDLRAD4, LGALS3BP, MAP3K8, MORF4L2, NFE2L2, NFKB1, NR4A1, NUDT14, PHB2, PIM1, PNISR, PSMB9, PSME2, PTPN1, PTPN6, RANBP2, RBBP8, RHOB, RSAD2, TDRD3, TNF, TXNIP, XAF1

Column: Table3.xlsx-Myeloid-Table_S3_Meta-programs_of_myeloid_cells
Genes (24): AXL, CD1C, CD1E, CLEC10A, CST7, EBI3, FCER1A, HLA-DPA1, HLA-DPB1, HLA-DQA1, HLA-DQB1, HLA-DRB1, IDO1, IRF4, LAMP3, LGALS2, LTB, NDRG2, PKIB, PLAC8, PLD4, PPA1, S100B, SLC38A1

Column: Table3.xlsx-Myeloid-Unnamed_1
Genes (24): APOBEC3A, AREG, CCR2, CD300E, CD36, CD55, CFP, CLEC12A, CYP1B1, FCN1, MCEMP1, MGST1, NRG1, NRGN, PMP2, RBP7, RETN, RNASE2, S100A12, S100A8, S100A9, SELL, THBS1, VCAN

Column: Table3.xlsx-Myeloid-Unnamed_2
Genes (16): ATF3, CCL20, CCL3, CCL4, CCL4L2, CXCL2, CXCL3, DUSP2, EGR1, IER3, IL1A, IL1B, KLF4, NFKBIA, PMAIP1, TNF

Column: Table3.xlsx-Myeloid-Unnamed_3
Genes (26): ADM, BNIP3, CCL7, CLEC5A, COXFA4L3, CSTB, FLT1, FN1, HILPDA, INHBA, MARCO, MATK, MMP9, MT1E, MT1F, MT1G, MT1X, MT2A, PDPN, PLIN2, SDC2, SLC16A10, SLC39A8, SLC7A11, SPP1, TNIP3

Column: Table3.xlsx-Myeloid-Unnamed_4
Genes (49): A2M, ACP5, ADAMDEC1, APOC1, APOE, AXL, C1QA, C1QB, C1QC, C1orf54, C2, CCL18, CD9, CHI3L1, CTSC, CTSD, CXCL9, ENPP2, FOLR2, FUCA1, GCHFR, GPNMB, GPR34, HLA-DQA1, IFI27, IL2RA, KCNMA1, LGALS3BP, LGMN, LIPA, MMP9, MRC1, MS4A4A, MSR1, NR1H3, NUPR1, PLA2G7, PLD3, PLTP, RNASE1, S100B, SLC40A1, SLC7A8, SLCO2B1, SUCNR1, TMEM176B, TREM2, VMO1, VSIG4

Column: Table3.xlsx-Myeloid-Unnamed_5
Genes (32): A2M, ACP5, ADAMDEC1, ALDH1A1, APOC1, APOE, CAPG, CCL18, CD9, CHI3L1, CSTB, CTSD, CTSL, CYP27A1, FABP5, FUCA1, GCHFR, GPNMB, HAMP, KCNMA1, LGALS3, LGMN, LIPA, MSR1, NR1H3, NUPR1, OTOA, PLA2G7, PLD3, RNASE1, SPP1, TREM2

Column: Table3.xlsx-Myeloid-Unnamed_6
Genes (48): ADM, AREG, BIRC3, CCL20, CCL3, CCL4, CCL4L2, CXCL1, CXCL2, CXCL3, CXCL8, CYP1B1, DUSP2, EREG, G0S2, GPR84, HCAR3, HES4, HILPDA, IER3, IL10, IL1A, IL1B, IL1RN, INHBA, INSIG1, MCEMP1, MMP19, NFKBIA, NLRP3, OLR1, OSM, PLAUR, PMAIP1, PTGS2, PTX3, RRAD, S100A12, S100A8, S100A9, SOD2, THBS1, TIMP1, TNF, TNFAIP6, TNFSF15, TNIP3, VCAN

Column: Table3.xlsx-Myeloid-Unnamed_7
Genes (29): CXCL10, FFAR2, FOS, GBP1, GBP5, HCAR2, HERC5, IFI44L, IFIT1, IFIT2, IFIT3, IFITM1, IFITM3, ISG15, ISG20, JAML, KCNJ2, LRG1, LTB, LY6E, MX1, OASL, P2RY13, PLEK, RSAD2, S100A8, TAGAP, TNFSF10, TXNIP

Column: Table3.xlsx-Myeloid-Unnamed_8
Genes (39): ADM, ANKRD37, BAG3, CD69, DDIT4, DNAJA4, DNAJB1, DNAJB4, FKBP4, GADD45G, HILPDA, HMOX1, HSP90AA1, HSP90AB1, HSPA1A, HSPA1B, HSPA6, HSPA8, HSPB1, HSPD1, HSPE1, HSPH1, ID3, IER5, IER5L, JUN, KLF2, NMB, NRARP, RGS16, RHOB, RRAD, SERPINE1, SERPINH1, SLC5A3, SNAI1, TNFSF14, TSPYL2, ZFAND2A

Column: Table3.xlsx-T_cell-Table_S3_Meta-programs_of_T_cells
Genes (43): ADTRP, BATF, CADM1, CCL20, CCR6, CD4, CD70, CLEC7A, CORO1B, CTLA4, CUL9, F5, FANK1, FOXP3, GADD45A, GK, GLRX, ICA1, ICOS, IKZF2, IL1R1, IL1R2, IL2RA, IL32, LAIR2, LAYN, LTA, LTB, MAF, MAGEH1, PIM2, PTP4A3, RTKN2, SOX4, TBC1D4, TIGIT, TNFRSF18, TNFRSF1B, TNFRSF4, TNFRSF9, VDR, ZBTB32, ZC2HC1A

Column: Table3.xlsx-T_cell-Unnamed_1
Genes (43): ADGRG1, AREG, C1orf21, CD160, CD300A, CLIC3, CLNK, CTSW, CXXC5, DOCK5, FCER1G, FCGR3A, FGFBP2, GNLY, GZMB, HOPX, IRF8, KIR2DL4, KLRC1, KLRC2, KLRD1, KLRF1, KRT86, LAT2, LYN, MAFF, MATK, NCAM1, NCR3, PLAC8, PMP2, PRF1, SLC16A3, SPON2, SPRY1, SRGAP3, SYNGR1, TMIGD2, TXK, TYROBP, XCL1, XCL2, ZNF683

Column: Table3.xlsx-T_cell-Unnamed_2
Genes (22): CCL4, CCL4L2, CD74, CD8A, CD8B, CHI3L2, CMC1, CRTAM, CST7, DTHD1, EOMES, GZMH, GZMK, HLA-DPA1, HLA-DPB1, HLA-DQA1, HLA-DQB1, HLA-DRA, HLA-DRB1, ITM2C, KLRG1, VCAM1

Column: Table3.xlsx-T_cell-Unnamed_3
Genes (45): AREG, ATF3, BTG2, CD69, CITED2, DNAJB1, DUSP1, DUSP6, EGR1, EGR2, FOS, FOSB, GADD45B, HSP90AA1, HSPA1A, HSPA1B, HSPH1, IER2, IER3, IER5, JUN, JUNB, KLF6, LMNA, MYADM, NEU1, NFKBIA, NFKBID, NR4A1, NR4A2, PPP1R15A, RGCC, RGS16, RHOB, SERTAD1, SGK1, SLC2A3, TAGAP, TNF, TNFAIP3, TSC22D3, TUBA1A, TUBB4B, UBE2S, ZFP36

Column: Table3.xlsx-T_cell-Unnamed_4
Genes (37): ANK3, AP3M2, BEX2, C1orf162, CCR7, CD40LG, CD55, CTSL, CYSLTR1, FTH1, GPR183, IL6R, IL7R, KLF2, KLF3, LEF1, MAL, MYC, PABPC1, PASK, PLAC8, RASGRP2, RPLP0, RPS18, RPS2, RPS4X, RPS6, RPS8, RPSA, SC5D, SELL, SESN3, SORL1, TCF7, TNFSF13B, TRABD2A, TSHZ2

Column: Table3.xlsx-T_cell-Unnamed_5
Genes (11): CCL3, CCL4, CCL4L2, CRTAM, EGR2, FASLG, IFNG, NFKBID, NR4A3, TNF, TNFSF9

Column: Table3.xlsx-T_cell-Unnamed_6
Genes (45): ADGRG1, CCL3, CCL4, CCL4L2, CCL5, CD160, CD8A, CD8B, CLIC3, CMC1, CRTAM, CTSW, FCER1G, FCGR3A, FGFBP2, GNLY, GZMA, GZMB, GZMH, GZMK, HAVCR2, HLA-DQA1, HLA-DRA, HLA-DRB1, HOPX, IFNG, IRF8, ITGA1, ITM2C, KIR2DL4, KLRC1, KLRC2, KLRD1, KLRF1, KRT86, LAG3, LGALS1, NKG7, PRF1, PTMS, TYROBP, VCAM1, XCL1, XCL2, ZNF683

Column: Table3.xlsx-T_cell-Unnamed_7
Genes (45): BST2, CD38, DDX60, EIF2AK2, EPSTI1, ETV7, GBP1, GBP4, GBP5, GPR155, HAPLN3, HERC5, IFI27, IFI35, IFI44, IFI44L, IFI6, IFIH1, IFIT2, IFITM1, IRF7, ISG15, ISG20, LGALS9, LY6E, MT2A, MX1, MX2, NT5C3A, OAS1, OAS3, OASL, PARP14, PARP9, PGAP1, PLSCR1, PPM1K, RSAD2, SAMD9, SAMD9L, SAT1, SPATS2L, STAT1, TNFSF10, XAF1

Column: Table3.xlsx-T_cell-Unnamed_8
Genes (25): ATF3, CACYBP, CHORDC1, DNAJA1, DNAJA4, DNAJB1, DNAJB4, FKBP4, HSP90AA1, HSP90AB1, HSPA1A, HSPA1B, HSPA8, HSPB1, HSPD1, HSPE1, HSPH1, JUN, MRPL18, NEU1, NR4A1, RGS2, RHOB, TNFSF14, ZFAND2A
